Paper: PMC11246151
Source: Rummagene, which extracts columns of genes from supplementary tables. Genes are given as human symbols even where the study used another organism, and not in the table's order.

Column: NRR-20-139.nxml-Table_1-Genes
Genes (7): ATP13A2, FBXO7, GBA1, LRRK2, SNCA, TMEM175, VPS35
